Paper: PMC5489369
Source: Rummagene, which extracts columns of genes from supplementary tables. Genes are given as human symbols even where the study used another organism, and not in the table's order.

Column: v1.xml-Table_2-Gene
Genes (17): CD27, CD28, CD3E, CD40LG, CD80, FASLG, FOXP3, HSP90AA1, IL10, IL18R1, LDLR, NFE2L2, NLRC4, NLRP3, PTGER4, PTX3, STAT3

Column: v1.xml-Table_3-Gene
Genes (16): C1QA, CEBPD, FOSB, HBEGF, HGF, HMOX1, IL10, IL18R1, LDLR, NLRC4, NLRP3, NOD2, PTX3, SOCS3, TLR2, TLR4

Column: v1.xml-Table_4-Gene
Genes (13): CD27, CD28, CD3E, CD40LG, CD80, CTLA4, CXCR3, FASLG, FOXP3, GZMB, ICOS, IFNG, PRF1
